Gene lists read by software from the paper's tables and supplementary files (Rummagene). Names were converted to human gene symbols, whatever the organism studied; row order is not kept.

Genes (6): CUL2, ELOB, ELOC, HIF1A, RBX1, VHL
Column: 41388_2018_195_MOESM1_ESM.docx-0-Gene
Caption: several members of the ECV complex, the E3 ubiquitin ligase complex responsible for poly-ubiquitinating HIF-**1**  Supplementary Information

Genes (35): E2F1, E2F2, E2F3, EGR2, EGR4, ETS1, EVX1, FLI1, GATA3, GLIS2, KLF13, KLF14, KLF5, MYBL1, MYBL2, NFYA, NFYB, NHLH1, NRF1, PAX5, PHOX2A, PROP1, PROX1, RFX5, SP4, SP8, STAT1, STAT3, TP73, YY1, YY2, ZBED1, ZEB1, ZIC3, ZNF143
Column: 41388_2018_195_MOESM1_ESM.docx-1-Matrix_Name
Caption: several members of the ECV complex, the E3 ubiquitin ligase complex responsible for poly-ubiquitinating HIF-**1**  Supplementary Information

Paper: PMC6033838
